Paper: PMC11315734
Gene lists read by software from the paper's tables and supplementary files (Rummagene). Names were converted to human gene symbols, whatever the organism studied; row order is not kept.

Column: 10875_2024_1777_MOESM4_ESM.xlsx-Cont_vs_Pt-Unnamed_1
Genes (796): NT5DC1, AGO1, CAPRIN1, NIF3L1, RFX1, SART3, KGD4, RPL36, GCC2, NSUN5, SLK, NBAS, HYPK, BDH1, ECHDC1, UBTF, PPP1R8, SP100, NRF1, RAD23A, SNW1, GALT, GCDH, RAVER1, RHOT2, SLC4A1AP, SEPHS2, BAG5, GZMK, CWF19L1, EPHX2, LRRC40, GLB1, MRPL45, NTPCR, MSH2, NDUFB8, TIMM8A, TCOF1, MAPK3, SKAP1, CCDC88B, BKGD, SH2D1A, BCL11B, HACD3, TIMM44, SCLY, DFFA, CYTH1, DDX41, COQ8A, ARSA, PTRH2, GIMAP7, PNN, MVD, EIF3E, NOLC1, USP47, DYNC1LI1, ZPR1, BCAS2, ITGA2, VAPA, AGFG1, NAE1, EPPK1, PCCB, MYG1, TACC3, SRRM2, UTP15, SGSH, NUP133, RASA2, MMUT, PIP4K2C, CDC73, HDDC3, WIPI2, MRPS31, GATAD2A, PPIH, OPTN, LSM8, CDC40, MAP4, AKAP13, BABAM1, JAK1, LIG3, TP53RK, LRRC47, MAD1L1, KDM2A, NMT1, EXOSC10, LUC7L, SBDS, RSF1, PTCD3, BTF3, C11orf98, FXR1, NAT10, TOMM22, HTATSF1, PPWD1, RPS27L, TERF2, STAM, HERC4, PYM1, CPSF2, POLR2C, NAA15, NUP153, TERF2IP, THOC2, MYCBP, CLIP2, SEC16A, SIRT2, RABGAP1L, ATXN10, IKBKB, MT1X, PRKD2, MRPS22, CELF1, TPK1, BRD4, GUSB, RBM42, THOP1, FLYWCH2, UBQLN2, RPL19, RBM15, RGS19, PFAS, RPL29, HMGB3, PDCD11, GMPS, DNAJC11, HDLBP, MIOS, CRYZL1, NFYC, TAF15, NUBP2, CBFB, BAG2, PLRG1, EIF3G, IRAG2, RBM27, RNF31, PAPOLA, SLC25A12, AGO2, CETN2, RIN3, SRP54, SQSTM1, TOMM40, ABCF2, SGTB, LIMA1, TRMT10C, DNPEP, SNRPD2, RPE, UBXN1, SNRPA, CLIP1, CPSF7, SCAF4, NELFA, RBM3, HDHD2, METAP2, CTCF, CD2AP, SRM, ECI2, PRPSAP1, MKI67, NHP2, AKT2, CARD11, SRSF9, TMX3, TACC1, PBXIP1, GTPBP4, AGL, ELF1, ATP5IF1, AIMP1, ANK3, SUPT6H, FKBP15, FTSJ3, TIA1, SASH3, DDX18, POLR2H, TBC1D15, BCR, THOC1, RPS28, ADK, UCHL5, SRSF4, ATE1, MYBBP1A, DIS3, UFC1, PDS5B, HDDC2, IGBP1, EIF2A, ATM, EIF3H, RPS4Y1, DDRGK1, SNAPIN, PRMT5, CUL5, NFATC1, PPP4C, FGD3, GABPA, RNF126, NUP62, MIA3, POLR2B, RBM28, PPIP5K2, BAZ1B, SAMD9, RPL21, BORCS6, SIN3A, MCM4, LYRM7, RBM8A, AMPD3, WDR77, SMS, SMNDC1, CDV3, RDH14, GMPR2, PRKCH, PPP1R9B, NUBP1, TCERG1, PTER, MRPL13, ENY2, RPL34, PSTPIP1, PUDP, GIMAP8, SYNE3, EXOC7, MAP2K3, TIPE2, IK, SCYL1, MMAB, OARD1, HDHD5, STX4, MRPS9, MCM2, ARHGEF18, CAMK4, LEMD2, DDX21, DR1, NUDCD2, SMU1, RFC3, SYNE1, KBTBD11, MIX23, ZC3H4, OAS3, CBX1, SART1, TRMT112, TIMM9, RPS27, FBP2, RABL3, SRSF11, ZNF638, FTO, AIMP2, SAE1, CIAO2B, HNRNPAB, U2SURP, PRPF6, GFM1, NDUFB1, LSM4, TAF4, RBM12, NENF, PLAA, RFLNB, YLPM1, CRYL1, AAK1, CD4, HACL2, FKBP11, USP39, FAM162A, NSUN2, RGS14, OGFR, PXN, GNPNAT1, ASPSCR1, API5, IKBKG, POLR1C, TBC1D10C, NEK9, LPP, CASP6, PDCD6, PPP3R1, PURA, PFDN4, PMPCB, CD3E, RPAP3, RPL31, CNOT3, WDR89, IDNK, BLOC1S2, ERBIN, EEFSEC, DPYD, FAM114A2, PCNP, NPM3, SF3B6, SURF4, DCK, RTF2, RBM17, RPL7L1, GUK1, DRG1, ACADSB, WDR82, DAAM1, SF3B2, XRN2, SRP68, RUNX1, GNL3, POLE3, IFIT5, BCKDHB, PMM2, EIF3K, NADK2, DIAPH1, EXOSC5, MRPS17, PPID, TIMM50, STX5, SUMF2, HDAC2, ATP5F1D, RBM10, RPL23, PKHD1L1, TSFM, PPIG, OGT, APOA2, HBS1L, POLDIP3, VPS16, RPS6KA1, NCOA5, DHRS4, PPM1G, ASH2L, IRF4, CTSB, OGA, LUC7L3, NDUFB4, RMDN1, LYPLAL1, ARHGAP15, EDC4, TPRKB, GATAD2B, TRIM33, ATP5PF, PDCD5, TPP1, HIBADH, PHF5A, EXOC1, USP11, CLNS1A, CCAR1, CPSF3, TPD52, PGRMC1, TIMM13, TECR, GCN1, CHERP, MRPL1, PACS1, ATP2B4, SPAG7, ZCCHC8, ARFGAP2, RECQL, DDX42, DNPH1, EIF2B3, SP110, DTYMK, MCM7, RAB3GAP1, THUMPD1, CBL, SMARCA4, SUPT5H, S100A10, SF3A2, CD48, GTF2F2, PRPF31, PTGES2, LNPEP, PLPBP, SOAT1, MRPL4, NIFK, MRPL39, TRIM65, PRPF3, BCLAF1, SEH1L, SUPT4H1, DNAJC9, EIF4EBP2, TRA2A, HDHD3, NUB1, DOCK2, LMAN2, SH3GL1, PRRC1, UMPS, CENPV, ACAD8, RCSD1, CNBP, DDX24, NAA50, PTPN18, HSD17B8, CSNK2A2, MLST8, METAP1, CHRAC1, TP53BP1, CLYBL, WNK1, GAK, UTP14A, SRRM1, RTN4, DDX50, PAFAH1B3, SRSF10, PCYT2, MSRA, LRCH4, PDAP1, ZFR, PTPN7, PNPT1, FIS1, WTAP, AGK, DEF6, NOP10, SEC23B, SRSF5, BABAM2, SRP19, BUD31, MRTO4, PRPF4, NUP214, KPNA3, RIC8A, NUP98, MTX2, NFKB2, EMG1, TRMT6, LYAR, HNRNPLL, RPRD2, RTCA, CGGBP1, STAT6, NCK1, SYMPK, SIPA1, SMARCD2, PAK1IP1, WDR37, ITPR1, DNAJC8, ZNF512, RBM25, CSDE1, PURB, UBAP2L, CBX5, IRAK4, SMARCA2, DOK1, CHMP1B, RBM22, DHX36, ARID1A, VRK1, CMIP, NDRG1, FIP1L1, CASP8, LPXN, HLA-DRB1, SMARCB1, PDLIM2, SEPHS1, RFC4, SKIC8, QKI, CIRBP, TXNRD2, SCRN1, CHTF8, UBA2, EIF4H, SP3, ABLIM1, MSH6, TPMT, PIK3CD, EXOSC2, ISOC1, PRRC2C, DPF2, SNTB1, PTK2, LZTFL1, RNMT, FUS, NUP88, REXO2, RPL35A, MARK2, RNF40, TIMM10, SF3B4, PANK4, SYTL1, DPP7, EXOSC8, ATXN2L, AHCTF1, MCM3, GCHFR, ZZEF1, BCKDHA, FUBP3, USP24, DDX23, SBF1, GAR1, DPY30, CLPP, UBE2L6, FAM120A, RABEP1, SON, LHPP, DDAH2, WBP11, FAU, TRIP12, CNOT1, THNSL1, PTPRCAP, PDE12, COA6, CHMP7, FN3KRP, ADA, RNASEH2A, ARPP19, UROD, PPP3CB, GAPVD1, RPL38, TRNT1, RNPS1, NDUFA11, PLCG1, PSMD8, UBLCP1, PARP10, SULT1B1, ACAP2, PARVG, ALKBH5, PPAT, CSTF2, SNRNP40, PPP4R2, DNAJC7, CISD1, VPS33A, ACSF3, PLCB2, PIN4, PPIL1, REPS1, NUP43, PPP1R21, DYNC1I2, RANBP3, MYCBP2, MRPS27, PUS1, TACO1, TOMM6, CCDC22, SMARCC1, GLYR1, NLE1, CARD8, CYC1, POLR2A, APOOL, NOP2, RCC1, DDX47, ABI3, NEK7, CUTC, ZRANB2, EXOSC6, PPIL3, GOLGA3, SMAP2, RPA2, ALOX15, MBD2, SARNP, RPL35, MGMT, NUCKS1, ABRAXAS2, WDR12, NXF1, PHGDH, FRG1, BAG1, DBT, GON7, INPP4A, RGPD3, OCIAD1, CDKN2AIP, NUDC, PEA15, HMGN2, CMAS, PBDC1, NDUFA12, UBE3A, TMED8, TOMM34, BDH2, GMDS, PRMT1, ARL6IP4, COXFA4, TXN2, RELA, WDFY1, UBXN6, KRR1, NECAP2, UTP4, SF3A1, RAB35, NUP50, CHMP4A, SNX9, ELAC2, GTF2F1, CSTF3, PPT1, GNL1, ALDH6A1, NFATC2, PRPF40A, MOB1A, NELFE, PAXX, SUMO1, NUP35, LSM3, MT-CO2, CD5, PBRM1, PRP4K, VPS26B, PPM1B, DHX8, PHF6, PPP1R18, DKC1, NIPBL, ZNF22, ADPRS, MICAL1, NOL9, TWF1, TMX4, TRRAP, GATD1, ALDH5A1, EXOSC3, FECH, LBR, NOSIP, PPIL4, SKIC3, UPP1, NCBP1, THEMIS, SRSF6, MRPL11, TRADD, CSTF1, PSME3, EIF5B, PICALM, WDR5, NRBP1, CYTH2, PSIP1, ENOPH1, CDK5, DIDO1, NIPSNAP2, RFC2, UTP18, CYB5R1, PRKRA, SEC23IP, RIGI, PPP4R1, POLR2E, MTREX, PFDN6, GTF2I

Column: 10875_2024_1777_MOESM4_ESM.xlsx-Cont_vs_Pt-Unnamed_2
Genes (1602): RPL10, H3C15, GSTO1, BCAP31, CAMP, PSMA3, RSU1, UNC45A, RANGAP1, NDUFS3, RPL3, DCTN4, BTK, RAP1A, ATP6V1A, PRG2, HNRNPA0, VDAC2, MAN2B1, ZAP70, CTPS1, PTPN6, PSMB4, RAB1A, PSMC2, OTUB1, EEF1D, GSR, PPP2CB, IDH3A, HBG2, IFI35, TPM4, PYGB, PPA1, MECP2, PSMD3, ECHS1, UPF1, EIF4A1, CASP1, CP, MCCC2, USO1, CEACAM8, HNRNPDL, RAB13, STOML2, SRPRA, CD84, PRF1, HLA-C, RAC1, BPI, ACTR1B, ARG1, PSPC1, MTAP, LTA4H, APEH, SUB1, TPD52L2, TMED10, RGS10, ARHGEF2, GNA13, ARHGDIA, TPP2, TXNL1, CNN2, TUBB, UQCRC2, RAB10, EIF3D, YWHAH, KRT6C, KRT16, HCLS1, CD47, STK38, TUBB1, CORO1A, EDF1, SLC25A5, PCK2, CTSC, PDIA6, TUBB2A, TPM2, PRG3, FEN1, C3, NDUFB10, SUGT1, MYO1F, ACTN4, HNRNPU, XPO1, DDI2, CLIC4, ASAP1, UBE2K, MYH9, YES1, ANKFY1, DEFA3, PDXK, ALDH9A1, MYL6, CYB5R3, PPP5C, RPS2, PYGL, NARS1, PRPSAP2, MMP8, TCP1, PDCD4, SERPINB8, HAGH, MPO, SNCA, MAPK1, RBBP4, ASAH1, HLA-E, CAND1, CCT4, PEPD, LCP1, OSTF1, PSMD11, EIF2AK2, ACTR2, S100P, LONP1, SNRPD1, WAS, U2AF2, AHCYL1, ATP2A2, ARPC1A, LSM2, ITPA, DDX39B, ABCF1, RAD50, KIF5B, UGP2, ACOX1, AP1B1, SH3BP1, MNDA, APOE, NSFL1C, AARS1, ACSL5, STMN2, ACLY, RPS6, ILF3, ARRB1, SNRNP70, PAK2, LYN, CA1, UBQLN1, SAFB, DTX3L, CCAR2, SNX6, CHI3L1, PGD, UQCRC1, ELOC, SDCBP, UBE2L3, HSD17B11, GMIP, NAMPT, RPS11, PSMC6, RPS3, STK24, STIP1, UBE2O, HNRNPH1, CTSD, LARS1, SNX2, TLN1, HMGCL, NDUFA9, ALDH4A1, GZMA, PITPNB, USP15, ERLIN2, ISG20, MAPRE1, LASP1, STK26, ADAM10, CALR, PARP1, CSRP1, HNRNPR, IQGAP1, RPS24, RUVBL1, ATP5ME, SFPQ, VPS28, CZIB, HMOX2, PABPC4, DOCK10, ILF2, CPNE1, RPL23A, HSDL2, TXNDC12, BIN2, HADHA, NDUFB9, NUDT5, H2AC21, PLS1, FLOT2, NUTF2, NPLOC4, HBD, TJP2, PSMD14, RPL10A, TAPBP, RASSF2, AK1, PREX1, PPP3CA, SNRPA1, TRAF3IP3, UBE2V2, CCT8, GDI1, PFN1, RTCB, MACROH2A1, RARS1, PTPN11, S100A6, PKN1, IAH1, TARS1, UFM1, SRSF3, SH3GLB2, ACOT6, PTGS1, IARS1, PSMD2, PREP, FKBP2, DNM3, STOM, PSAT1, RDH11, SNRPE, TAOK3, STAT1, DHX9, PRKAR2A, ITGB2, GPS1, LGALS3, EIF3L, PSMA2, AP2M1, EHD3, CLC, GC, GRHPR, CRISP3, FN3K, COPS8, AKR7A2, STING1, SFN, TUBA4A, GYG1, PSMF1, PCBP1, PGP, KRT14, SND1, CHIT1, GP1BA, GPX4, LGALS1, ANXA11, OSBPL8, MPST, RAB27A, STK4, GNPDA1, ATP5PO, ACSS1, CCT2, LAMTOR5, EIF4B, TMOD3, TMED9, EIF4A3, RO60, VPS37B, CAPN1, TYMP, VDAC3, ETHE1, AHSA1, RPS15A, SUMO2, XPNPEP1, RPL4, OGDH, PKM, HLA-A, SERPINB6, TMEM109, STRBP, ALDH16A1, EIF2S1, NMI, RPS4X, TRA2B, MTDH, CTSA, RASA3, MDH2, NONO, RPN1, GP1BB, GNAI2, ALOX12, MPI, STAT3, HCK, YWHAG, ATP5PD, TTLL12, PPP1R12A, FNBP1, SSRP1, PPME1, DERA, GRPEL1, STAT5B, SPTB, ALDH18A1, COMT, EPB41, MAP1S, VCP, ATP6V1C1, SERPINB1, RPS19, EWSR1, LAMTOR1, RANBP2, DBN1, DNAJB1, MPIG6B, IDH3G, UBA3, PSMC5, TOP2B, GRAP2, PARVB, ELMO1, WBP2, GOT1, EIF3B, HBG1, APOBR, SPARC, THEMIS2, BSG, NAP1L1, RCC2, PGLS, ACTL6A, FTL, HSP90B1, PSTPIP2, TNPO1, LRBA, TRIM25, LPCAT1, PSMA7, CAP1, RPL24, HSD17B4, CR1, UBA6, CTSG, DRAP1, DCTN2, VPS35, SDHB, RNF213, WDR1, NDUFS1, CLIC1, SNAP23, PRDX5, ARCN1, DOCK8, LAMP1, NCF4, CPSF6, EFHD2, KRT5, ARAP1, ANK1, SDHA, GCLM, CA2, FARSB, GLS, FH, SYTL4, PLEKHO2, FYB1, EFTUD2, RPS9, SSR4, ABHD16A, ALB, PDLIM5, NUCLEOLIN, GSN, RAB4B, NDUFS4, EIF4G1, ELANE, FTH1, FN1, RACK1, TGFB1I1, S100A8, EML4, STMN1, TPR, ANXA4, LTBP1, SLMAP, GBP1, NOP56, OLA1, RUVBL2, GATD3, ETF1, FLNC, DBNL, BIN1, PRDX2, AP3B1, SNX5, ITGB3, AK2, DOK3, TRIM58, ARHGAP18, ATP5MF, AP2A1, GAPDH, SEC31A, NOP58, LRRC59, SLC25A6, ARHGEF7, RAD23B, CRYZ, FLNB, CBR3, FKBP4, CAVIN2, CDC5L, GPI, PUF60, PITPNA, HNRNPF, CCS, GRN, RAB5A, DUSP3, MMRN1, SHMT1, PSME1, UBE2M, NDUFS7, VCL, SQOR, NIPSNAP3A, PTMA, KCNAB2, LGALSL, AP2B1, HSD17B12, PECAM1, CORO1B, SUCLG1, EHD1, RHOG, GMFG, LCN2, DYSF, ARL8A, POR, PPIB, ACO2, CAPZB, PYHIN1, ADPGK, SKP1, DYNLL2, STX7, CKAP4, ETFA, PCMT1, PGAM1, LUC7L2, EPS15L1, PEBP1, GIMAP1, KHSRP, HNRNPD, PSMD4, ESD, NIBAN1, GNLY, BCL2L13, H4C1, GNB4, AKR1A1, GYS1, AFG3L2, PRKCB, IDH2, GMFB, WARS1, ARHGAP30, ATP5MG, NUP210, F5, GNAQ, GLIPR2, ADH5, PHPT1, RAB3GAP2, AP2A2, NIT2, RPL7A, RPS15, OXSR1, MAPKAPK2, ATL3, DNAJA2, SRRT, TRAP1, SOD2, FKBP3, SLTM, PGM1, SEC24C, DDX46, GIT1, LIMD2, HDAC1, PRKACB, NAP1L4, NCKAP1L, LRRFIP1, CANX, ATP2A3, TREML1, TXNDC17, LIMS1, GNAI3, SYNE2, PITHD1, FHL1, PSMD6, COPS2, KCTD12, ELOB, PGLYRP1, DHX15, AHNAK, MOB4, PRUNE1, SNU13, RAP1GDS1, TMEM63A, RPS18, PDHB, MDH1, LTF, SOD1, ARHGDIB, PNP, ERLIN1, MX2, PRPS2, PIP4P2, ATP5F1B, MX1, BZW1, GSTP1, MYO1G, CAMK2D, NAPA, DLAT, NUMA1, PFDN2, HMGA1, CAPN2, GRIPAP1, NID1, STIM1, YBX1, RNH1, ACP1, PSMB2, ATP13A1, PSMD1, ACOT9, APOH, CAD, ATP5MK, CAST, CCT7, RUFY1, ABRACL, HINT2, PIP4K2A, POTEE, RPL8, RPS5, DBI, CAPZA2, IVD, DECR1, XRCC6, TKT, TOLLIP, RAB6B, PRPF19, DGKA, PACSIN2, SCFD1, GART, SDF2L1, TOM1L2, UGGT1, RPL18A, PFKP, DDX1, BAX, CLTB, COPS4, TALDO1, ARPC5L, SPTA1, PRCP, TMT1A, GLO1, LAMTOR2, SLC25A24, RASAL3, COPS3, H3C1, CALU, TMSB10, TSLIG3B, PSMD12, PSAP, RAN, TOR1AIP1, RTRAF, TOP2A, GIMAP1-GIMAP5, RBMX, EPRS1, ARPC5, PDLIM1, CRLF3, LY6G6F, SMCHD1, AIFM1, ARPC1B, RAB18, NSF, FAM107B, DTD1, HK2, TUFM, FAH, SMC1A, ARHGAP4, DEK, HNRNPK, ERO1A, ACAA1, RPS7, HUWE1, CARS1, SELP, CCT6A, SRPRB, LRPPRC, DDX39A, PSMA4, CAPNS1, HLA-DRB5, FBL, GLRX, PTBP1, DARS1, MYDGF, RNASET2, RALY, PABPN1, COX7C, RPLP2, FLNA, TTN, HPRT1, BOLA2, ATP1B3, HBB, FGFR1OP2, PSMB3, SMARCC2, CCT5, CTBP1, CTTN, ITIH2, COPA, COX6B1, APPL1, NANS, RPS13, PDIA5, AHCY, HSP90AB1, CKAP5, HYOU1, SCP2, RPL6, CCDC47, VASP, KRT2, SNX3, MTCH2, PRDX6, DSTN, MCTS1, VARS1, MCCC1, KPNB1, APBB1IP, ARHGAP6, CHCHD3, LMNB2, KPNA4, TLN2, UFL1, TBCA, RPA1, ACTB, PLEKHF1, PRTN3, MESD, CTSZ, IMPDH2, DNM1L, DOK2, PRKAR1A, BID, PSMB10, H1-0, FABP5, CSTA, GRK6, COASY, SYNCRIP, ISOC2, RAP2B, ACADS, NAPRT, YWHAQ, FGG, GPD2, ACOT13, RPN2, XPO7, ADAR, PSMD9, APPL2, DMTN, TMED4, CAT, RPL15, HDGF, LYPLA1, PRKCSH, LMNA, ARHGAP1, HSPD1, CNDP2, FAF2, PIK3R1, NNT, RNASE2, CELF2, HSPB1, PSMD7, ATP5F1A, IPO5, HSPE1-MOB4, SRSF1, PFDN5, PAFAH1B2, PRKCA, PDCD6IP, RPL11, YWHAZ, BASP1, ITGB1, EEA1, CUTA, RPL27, AIP, C1QBP, PTGES3, TTR, ANP32A, ATP1A1, PADI4, PPM1A, HSPE1, PEF1, AP1M1, ME2, ARHGEF6, MYLK, NDUFA13, DDB1, FLII, NFKB1, TMX1, ERH, NDUFV2, PRDX3, TCEA1, LMAN1, BST1, VIM, PDLIM7, SPCS2, TUBB4B, IMPDH1, HSPA5, EIF4A2, RAB14, RAB5C, PDCD10, RPL12, SSB, UBE2I, GANAB, TSN, H2BC11, ARHGEF1, RPL32, FKBP1A, AP3M1, ESAM, NHERF1, FKBP8, UBASH3B, CPT1A, ITGAL, NDUFA7, ACTR1A, ERP44, SPTBN1, SMC3, PSMC4, STK3, DCTN5, PSME2, G6PD, COPB1, CLTC, PPP2R1B, ALDOA, CAMK1, SF3A3, NME1, PREB, GLG1, PRPS1, GSTM2, ALYREF, MTHFD1, PRDX4, SH3BGRL3, EML3, PGRMC2, HSP90AA1, ARL6IP5, EIF6, GIMAP4, RBM39, BANF1, PTPRC, ANXA7, MYH10, RBBP7, DENR, GP5, SLC25A4, HCFC1, PSMB9, CUL3, RGS18, CLU, APOA1, KRT9, HSD17B10, CPT2, ALDH1A1, OXCT1, S100A9, GET3, TUBA1C, PCBP2, MTA2, F13A1, TANGO2, SUPT16H, CDC42, SAR1A, SGTA, STX11, FLOT1, ACADVL, GOT2, RPSA, ATG3, HK3, ARFGEF1, SORD, RPS23, HNRNPH3, RPS3A, SERPINH1, PTBP3, TNFAIP8, HP1BP3, NPM1, PPP1CC, SAMHD1, SERPINB9, RPS17, NUP205, CAPZA1, HP, PRKG1, TPI1, GCA, GBE1, DNAJC13, DNM1, RAB5B, RPL18, HSPA9, FERMT3, STK10, CFL1, TRIM28, G3BP1, DAZAP1, ILK, TUBB6, PMVK, LCP2, ACIN1, ESYT2, COPG1, ITGA6, DLST, ALAD, EVL, PTK2B, DNAJB11, GIT2, GNAS, HLA-F, NRAS, TAGLN2, ACSL3, ANP32E, DDX3X, TMPO, ENO1, SH3KBP1, CALD1, IARS2, CD44, IDH1, EEF1B2, DCXR, ANXA3, VWF, CNPY3, UBA7, TXN, HADHB, COTL1, SSBP1, NIT1, EIF3I, APRT, KRT1, PSMB1, PPP1R7, WDR44, ATAD3B, PA2G4, TXNDC5, MAT2B, RAB31, PSMB7, NDUFA10, MRE11, GBP2, RPS20, ACAP1, GALK1, ICAM3, PPP2R1A, HNRNPM, GNAZ, PLCG2, PSMA1, RRBP1, DIABLO, EIF3F, AGPS, MCEMP1, NCF2, HBA2, EZR, DYNLL1, SCCPDH, RHOC, MAOB, CRKL, ALG5, ATP6V1B2, RAP1B, RAB8A, HPSE, COX5A, ARPC3, HMGN1, ASAP2, PLEC, CDA, CHMP2A, INF2, SRP72, TOMM70, ERP29, BLVRB, LCK, PRPF8, CBX3, SEC13, RAB22A, GNB1, NAGK, COPE, EMD, SERPINB10, RALA, UBA1, RPL28, TAP2, CYB5B, VAMP8, SF1, PPP6R1, PADI2, SEC22B, PF4V1, TWF2, ELMO2, PTPRJ, HLA-B, TFAM, HARS1, PGM2, TES, UFD1, PGK1, CHMP4B, TSC22D4, FUBP1, RAB8B, ADSL, ATP6V1D, ACO1, COX7A2, ZYX, RPS21, EEF2, FXN, ACTBL2, ELAVL1, DDOST, ATP5F1C, MPP1, SNRPD3, CACYBP, APMAP, DARS2, TPM1, HLA-DRA, EIF3M, H2BC14, GRB2, RAB2A, MYO18A, VAT1, TOP1, MAP2K1, CAMK2G, PAFAH1B1, TAP1, RASGRP2, SH3GLB1, EVI2B, UNC13D, MINDY1, NUDT21, UBR4, AZU1, TRIM21, NIPSNAP1, PRKDC, RPA3, SLC25A20, PRDX1, RPL5, TBCB, BLVRA, PSMD5, TIAL1, H1-3, PITRM1, SMARCA5, VPS13C, NPEPPS, UBA5, GALM, DNAJC3, DDX19A, ANKRD44, NBEAL2, DNM2, RPS16, ESYT1, NDUFS5, PRKCD, FGB, SLC25A3, ARRB2, CSE1L, HEBP2, SRGN, GTPBP1, PRKAR2B, SLC25A11, AKR1B1, KTN1, OPA1, UTRN, EPX, SNRPF, HMGB2, GFUS, DUT, USP7, ARHGAP17, RSL1D1, A2M, EEF1G, STXBP2, DNAJA1, LSP1, MYH11, GLRX3, RIPOR2, FGA, F11R, ABCE1, RANBP1, ABHD10, EML2, CPNE3, LSM5, ECI1, PDS5A, ITGAM, GNB2, HINT1, ITGA2B, RHOA, STRN, RPLP1, VPS29, CYRIB, HK1, RPS6KA3, SRI, RAB3D, S100A11, IL16, MANF, PTPN12, DPP3, MIF, THYN1, PPP1CB, AP3D1, RETN, SMARCE1, XRCC5, UQCRH, PPA2, RAB27B, AMPD2, PARK7, PPP2R2A, PAICS, HADH, RPL27A, SAMM50, PPIF, CDC37, LAP3, ROCK2, GMPPB, RAE1, APEX1, TPM3, GSS, AGA, CYFIP1, PIN1, LMNB1, TF, PFKL, HIBCH, LDHB, CASP3, WIPF1, TMSB4X, MAP2K2, SF3B3, OSBP, FARSA, ACAT2, YWHAB, CBR1, COPB2, ABHD14B, NCK2, CNPY2, SRC, PRKCQ, ANXA6, THRAP3, RPS10-NUDT3, RAB6A, RPRD1B, STXBP3, SF3B1, USP5, SUN2, ENO2, SNRNP200, S100A4, RALB, PSMC1, HNRNPC, SACM1L, RPL22, HSPH1, TFRC, INPP5D, ARHGAP25, RPS14, DLD, UQCRB, RAC2, PSMC3, EIF3J, IGF2R, ARL8B, P4HB, ARPC2, TUBB8, PHB2, SERPINA1, CTSS, PRKAA1, ACTN1, TUBB4A, RAB7A, SERBP1, EMILIN1, ADD3, ROCK1, HNRNPA3, SLFN5, TSTD1, PSMA5, FYN, PDIA4, VTN, IDH3B, TPT1, THBS1, ETFB, RPL9, H3-7, CTSW, EHD4, MGAM, ERAP1, MACF1, ZC3HAV1, PABPC1, NUCB2, DYNC1H1, ANXA5, COPS5, DHRS7, SEC23A, COPZ1, MYL9, PMPCA, SPTAN1, ECH1, TUBA8, SERPINA3, NDUFS8, RNPEP, IQGAP2, COPG2, ACAT1, EIF4G2, TXNRD1, GPX1, NEXN, SEC61G, PDHA1, DCUN1D1, SFXN1, SRSF2, GNG2, CTBS, VAMP7, ADD1, RPL7, PYCARD, CPPED1, ATP6V1H, KLC1, CLTA, HBA1, ADSS2, JPT1, ACADM, PFDN1, NASP, GSTK1, PIP4K2B, ACTA1, DPYSL2, PPP2CA, TBXAS1, LETM1, KALRN, ARHGAP45, TUBA1B, DOCK11, MSN, KIAA0513, NDUFA5, GRK2, CD36, AHSG, H1-5, RPIA, ADRM1, CSTB, RPS12, SUCLA2, ENDOD1, GNS, RPL30, RAP1GAP2, SNAP29, LRRFIP2, PCNA, SLC35A4, KHDRBS1, ATP5PB, CSK, RPS25, PPIA, MATR3, EIF3A, RAD21, MVP, ATIC, TST, HSPA8, MBNL1, SAFB2, IMPA1, STRAP, ALDH2, PPP6C, MYH14, RDX, ACAD9, FASN, LSM7, IST1, FKBP5, NUCB1, QDPR, EIF2S2, CLINT1, STK39, GGCT, PPM1F, EPS15, PDIA3, SUCLG2, RPL13, MTPN, SRP14, DCTN3, OAS2, DDX6, RPL37A, SFXN3, FHOD1, BRCC3, HNRNPH2, TGFB1, CYFIP2, FAHD1, HNRNPL, DCPS, PSMD13, MAPRE2, RNASE3, LYPLA2, ATP6V1E1, CAPG, PML, BICD2, S100A12, FDPS, CMPK1, KRAS, ANXA1, PPP1CA, LYZ, YARS1, KYAT3, RPS8, GSDMD, SLC4A1, SYK, VPS4B, NHLRC2, VAV1, CNP, NPC2, LDHA, NDUFA8, IMMT, KARS1, VDAC1, MZB1, BPNT1, ACTR3, RPL14, WASF2, NUP155, CD9, CAB39, NACA, MAT2A, SHMT2, YWHAE, CD59, ACSL4, NDUFS6, CORO1C, IFI16, PSMA6, BUB3, CHMP1A, MLEC, TMEM43, NDUFV1, MMP9, SRSF7, ACTG1, PPBP, TBC1D13, RBM14, SNX1, CORO7-PAM16, PLS3, LAMP2, EIF5, PARP9, NDUFA6, VTA1, PLEK, CYBB, FMNL1, DDX17, B2M, CARHSP1, CS, HSPA4, GP9, H1-4, MAPK14, COX5B, COX6C, AK3, KRT10, CPOX, FBP1, HEXB, DDX5, ANP32B, NDUFA2, ABI1, UCHL3, CHORDC1, TUBA3E, PLIN3, PSMD10, STAT5A, COX4I1, NUP93, CFL2, PHB1, GLOD4, RAB21, ALDOC, PTPN1, CCT3, SH3BGRL, H1-10, HNRNPUL1, ATP6V1G1, GMPR, LSM1, ACOT7, ACAA2, H1-2, GDI2, AHCYL2, USP14, SKAP2, GNB3

Column: 10875_2024_1777_MOESM4_ESM.xlsx-Cont_vs_Pt-Unnamed_3
Genes (81): RAB39A, VAMP3, PTX3, SLC25A13, TIMP3, EXOC2, CEACAM6, SERPINE2, QSOX1, PROS1, CD177, FES, ANPEP, VNN2, LZIC, A1BG, FCGR2A, ATP6V0D1, GNG5, KPNA1, IFIT3, RAB3A, FGR, HGS, MYO5A, FCN1, STXBP5, SELENBP1, WDR11, APP, STT3B, TOM1, SEC61B, FCGR3A, ACSL1, LGALS9, VPS39, C4BPA, LRRC57, EPB42, MCM5, SEC63, CLEC12A, RAB32, OLFM4, WASHC5, POFUT1, PDE5A, ALOX5, APOB, ALDH3B1, FCGR3B, MGLL, CHMP6, LACTB, F2, TSC22D1, ATG7, SEC11A, MYADM, PLBD1, GGH, HTATIP2, STX12, NT5C2, IFIT1, CASS4, ATOX1, LPCAT2, CD14, TCL1A, VPS25, CFP, SORL1, ATP6V0A1, ORM1, AP1G1, PKLR, TCIRG1, CLEC1B, TMEM40

Column: 10875_2024_1777_MOESM5_ESM.xlsx-absolute_proteins_log2fcThresh-TABLE_S4_The_list_of_differentially_expressed_proteins
Genes (222): PNP, RNF31, ZC3HAV1, CAPNS1, CPT1A, RPS25, SPTAN1, XRCC5, CALR, GIMAP1, G3BP1, FKBP4, RPL28, MATR3, SCCPDH, BTK, FBL, CD5, ACIN1, SAFB, RPL38, TRIM28, SH3BP1, YWHAH, UBTF, SH3KBP1, DDX39A, RPS16, FLNB, RPL3, TES, UNC13D, UBA2, FARSB, XRCC6, MGAM, HNRNPDL, RSL1D1, NAPA, APOH, EPRS1, ECHDC1, KARS1, LCN2, RPRD1B, ITGB2, ALOX5, RPL35, ILF3, PLPBP, SCP2, RPS17, PUF60, DHX9, HNRNPA0, NPM1, CD226, NONO, SEPTIN9, PDCD4, NSUN2, CAPN1, RPS3, PPIH, SYNCRIP, ALDH2, UCHL5, AIF1, MMP8, VNN2, RPSA, IL16, SACM1L, MMP9, RASSF2, SQOR, GNAI2, DDX21, RPL8, SURF4, STOM, RAB1A, SF3B1, UBQLN1, MPO, PSIP1, RECQL, ABCF1, RPLP2, POLR2A, SUPT5H, CYBB, RPS12, KHSRP, AGPS, RPLP1, CDC5L, FAM107B, P4HB, NAGK, HLA-A, RPS19, RPS4X, NUCLEOLIN, PDLIM2, GSTO1, SERPINA1, RPS11, RPA1, HMGA1, SLC4A1, MECP2, SART3, TMT1A, TGFB1, IDH3G, ORM1, EDC4, GRN, TYMP, SRP54, DGKA, TCEA1, RNASE3, RPS3A, RPS24, RPS2, CNBP, CAST, RPS9, ALYREF, BIN1, ITGA6, BPI, CTSA, RAB10, GIMAP4, DCUN1D1, SERPINB6, HP, PLBD1, S100A6, RACK1, AKR1B1, RPL37A, ELANE, RPL23, MCEMP1, RAB6B, ERP29, HCFC1, SASH3, GSN, MYO5A, EPHX2, AZU1, ITGAM, FAH, SRRM2, ZAP70, SDCBP, PGD, SSRP1, SF3B2, CD4, NOP56, RPS8, HNRNPA3, PRKCD, CUTC, RPL22, RPL5, SBDS, GPD2, MLEC, PDHA1, GNB4, RBM8A, CANX, RPS14, TRAF3IP3, RPL12, RPS23, HBB, CTSG, RPL6, PDIA3, EIF3B, CAPG, RPL4, ACAA1, USP7, PGLYRP1, CAT, BTF3, HMGCL, PRPF8, HBA1, PRTN3, TAF15, SEPTIN1, FLOT2, NUMA1, PTPRJ, DEFA3, SF3A1, CA1, HNRNPR, ATP6V1A, FLOT1, PPM1G, LCK, CHI3L1, RPS6, FARSA, RPL7, BLVRB, LMNB2, RPL10A, LPXN, XTBD1, GLOD4
